Paper: PMC8181874
Gene lists read by software from the paper's tables and supplementary files (Rummagene). Names were converted to human gene symbols, whatever the organism studied; row order is not kept.

Column: cjcr-33-2-271.nxml--Cluster_subsets
Caption: **Supplementary Table S1**  Maker genes for cell types and subclustersACKR1CYR61CA4LYVE1PCOLCEPLATARHGDIBCXCL6MYH11STMN2IGHG1IGHG4REG3AMS4A1CAPGCXCL2IDO1CCL20YPEL5GZMAPIGRENPEPPI3OLFM4MUC1HMGB2
Genes (86): ABCC3, ADAM28, AGT, AKAP12, ALPI, APC, APOA1, APOC3, APOE, CAPG, CARD16, CCL13, CCL2, CCL21, CCL8, CD1E, CD37, CD52, CHI3L1, CLCA1, CLEC9A, CLU, CNN1, CSRP2, CTHRC1, CYP3A4, DEFA5, DEFA6, DES, DUOX2, EFEMP1, ELF3, EMP1, FLT1, G0S2, GNLY, GPNMB, GPR183, H4C3, HAPLN1, HLA-DRB1, HMGB2, HMGN2, IGLL5, ITLN2, KHK, KRT13, KRT8, LTB, LYZ, MEF2C, MFAP5, MGAM, MMRN1, MT-CO2, MT1G, NTS, OCIAD2, PCLAF, PHGR1, PI16, PKM, PLN, PRDM1, PRSS2, PTGS2, RBP2, REG1A, RGS5, S100A12, SAA1, SELE, SFRP2, SLC15A1, SLPI, STAT3, STMN1, STT3B, TIMP1, TM4SF4, TPSAB1, TPSB2, TREM2, TSC22D3, TUBA1B, TUBB

Column: cjcr-33-2-271.nxml--Maker_genes
Caption: **Supplementary Table S1**  Maker genes for cell types and subclustersACKR1CYR61CA4LYVE1PCOLCEPLATARHGDIBCXCL6MYH11STMN2IGHG1IGHG4REG3AMS4A1CAPGCXCL2IDO1CCL20YPEL5GZMAPIGRENPEPPI3OLFM4MUC1HMGB2
Genes (24): ACKR1, ARHGDIB, CA4, CAPG, CCL20, CCN1, CXCL2, CXCL6, ENPEP, GZMA, HMGB2, IDO1, LYVE1, MS4A1, MUC1, MYH11, OLFM4, PCOLCE, PI3, PIGR, PLAT, REG3A, STMN2, YPEL5
